Paper: PMC10564969
Gene lists read by software from the paper's tables and supplementary files (Rummagene). Names were converted to human gene symbols, whatever the organism studied; row order is not kept.

Column: NIHMS1895598-supplement-3.xlsx-non-normalized-Gene_Symbol; NIHMS1895598-supplement-3.xlsx-normalized-Gene_Symbol
Genes (833): RPL23A, MRPL37, MRPL1, COPE, MIA3, IGF2BP2, CCT6A, NAV1, RPL35A, COLEC12, TASOR, LGALS3BP, ERLIN2, RPS10, UPF1, BCLAF1, TUT7, PHKG2, H1-3, MRPS18B, RPL23, AP2B1, AKAP8, SNRPF, AFAP1, HNRNPH1, SRRM1, VCP, CMAS, MRPS11, COL14A1, PALLD, ILF2, SRP72, CCT3, XRCC5, COPB2, JAK1, HSPA1L, HP1BP3, STAU1, RANGAP1, RPL19, MTA2, FRYL, LUC7L2, PSMD4, HSPA8, DIDO1, RPS9, VAPA, ZC2HC1A, NACA, SLAIN2, EPS15, SURF4, MAST2, KTN1, MAP1B, RPS13, TPM3, RPS7, COPRS, RARS1, KPNB1, SGPL1, MRPL44, MRPS10, COPB1, MRPL32, PDIA4, CARD6, CCN2, EIF2B4, RCN3, SIPA1L1, PHB1, ADRM1, RANBP9, RBMX, ARFGAP3, PRDX2, CNOT12, HOMER3, FABP5, PSMD14, C2CD2L, DYNLL1, GATAD2A, KRT6A, MYH10, SRSF8, DAPK3, CCT5, RPL26L1, PSMD6, RPL21, VASP, ACTG1, ATXN2L, FXR2, EIF3C, ASPH, EIF3B, LARP4B, ASCC3, SART1, SUN2, KIF1B, MYO1E, MRPL12, TMEM214, TSLIG3B, GLG1, ACTB, TOP2B, PSMA1, CLASP1, PSMD12, HUWE1, PSMD3, DDB1, MRPL4, DNAJB12, EIF2S1, RPL34, SPINDOC, RAB13, SPIN1, HMGA1, PPP1R18, TUFM, GTPBP4, IGF2BP3, RBM3, HNRNPA3, CFL1, DHX15, PRDX1, TRAM1, PSMA3, CTSK, SLU7, XRN1, PSMA5, COL5A2, ACAP2, DDX50, NOP10, TAB2, FASN, RPS12, FNDC3B, CD2AP, SDF4, LGALS1, MYO1C, LSM5, IGFBP7, CSNK2A2, EIF3E, MYL9, EEF1G, NAT10, KIF2A, RPS4X, EIF3D, PPP6R1, PSMA6, VIM, SMARCC1, DAND5, CKAP4, IKBIP, CYFIP1, FUS, DCTN2, EIF4EBP1, FRMD4A, MRPL21, AP1B1, RPL18A, DNAJA1, MAGT1, LMF2, PARP4, PRRC2C, PHLDB2, CCN1, ATP2A2, EIF2S3, SRSF5, NEMF, OTUD4, SDAD1, RPLP0, COPG1, PELO, CAMSAP2, MMP14, MOB1B, CHERP, DDX1, TDRD3, WTAP, SUPT16H, RPL35, MRPL50, TUBB6, NUCLEOLIN, SF1, PSMD8, FBN1, PSMC1, ARHGAP42, DYNLT1, VDAC2, SEC61B, KRT10, KANK2, HELZ2, DCTN3, LUC7L, NOP56, MRPS27, RPL12, SFPQ, FMNL2, DDX5, PATL1, CLNS1A, PPP2R2A, CCT7, PAPPA, ATP5F1C, RBBP7, EWSR1, RPS4Y2, HSD17B4, LBR, GOLIM4, COL6A2, PWP1, DCD, SQSTM1, EIF3F, TRIM21, SSRP1, TFPI2, PSMD7, RAB10, ARMCX1, LYAR, ICAM1, ARPC2, HSD17B12, PPP1R12A, RPS27L, KRT14, CCAR1, HADHB, RPS4Y1, MAP4, RPL6, MAP7D3, GADD45GIP1, RPS3, FTSJ3, SLC25A11, RAN, ARHGAP29, DAP3, RPL8, SF3A1, GJA1, SF3B3, MICALL2, APOBEC3C, LARP1, PLOD2, TPM4, LDHA, SNRPB, HSP90B1, RBBP4, G3BP2, ACTBL2, MAGED1, COL6A3, CAPZA2, MYOF, ALDOA, DKC1, NEXN, RPL27, ABCF1, SYNCRIP, BUB3, STK38, LSM3, KRT1, HDAC2, RFC1, RBM25, PDIA6, ACTR10, PSMB4, TRIM22, HNRNPC, CHD2, EIF4H, LRRFIP1, TUBB, ELOVL1, KHDRBS1, DNAJC10, H1-5, FIP1L1, LAMC1, MRPL53, TUBB4B, ALB, ASCC1, PSMD13, EEF1A1, ATP5PD, EPRS1, PSMC2, SLC25A1, LARS1, CCT4, SET, ACTR1B, EIF3K, SNRPD2, TRIP12, SMTN, TUBB2A, DOCK7, NUFIP2, MRPS9, ACTR2, NUP153, RPL3, H2BC18, UPF2, YIPF5, DDX17, RBM28, HRNR, SHROOM3, AP2A2, YPEL5, LUC7L3, NFIB, TRPV2, RSL1D1, ASCC2, PHF5A, SRP68, ZFR, UBAP2, DNAJC13, RPL9, C1orf35, MRPL41, RPS15, MRPL38, RBM5, NFIC, MIB1, YWHAZ, CYTH2, SLTM, PURB, SPTY2D1, NUMBL, GNL2, RCN2, NUMB, KARS1, MRPL47, TUBG1, AP2S1, MOV10, FLNA, HYOU1, RPS23, UNC50, UBR4, PRKDC, RALA, COL5A1, PSMB1, ZFP91, CRKL, S100A13, FLG2, AP2M1, DECR1, PABPC4, AHNAK, SPATS2, KRT9, TOP1, COL1A1, MRPS16, CSTB, C12orf57, MRPS22, EIF2B3, SRPK1, MAGED2, PDLIM7, CAPZB, FILIP1L, MRPS25, RPL15, DOCK6, SLC25A3, PHF3, PDLIM5, CLTC, ACTR1A, PPIB, GDAP2, EIF3L, PEAK1, DDX46, PRRC2A, ARGLU1, RPS29, CCT2, DDOST, RPL14, NONO, MRPS26, HERC2, LRRC59, RPS20, GNAL, MAST4, PTGS2, LACTB, RB1CC1, ARPC5, PDIA3, PXDN, MBNL1, MRPS35, PSMD2, PFKP, SERPINH1, RPL38, GSN, IFI16, ALYREF, CAPZA1, IL1B, SUB1, NAP1L1, RBMS2, HEXIM1, KRT17, DCTN4, POU3F1, EIF4G3, AIMP2, EXOSC3, RPL7A, WNK1, HTATSF1, CCDC88A, CLP1, AAK1, EEF1D, SRSF11, EXOC1, MRPS15, MICAL2, RPL24, SEC16A, SND1, PGAM5, ACADVL, RBM27, RPL31, CLIP2, LIMA1, COL4A2, MRPL20, DYNC1H1, DGCR8, HMGA2, H2AC20, DNAJB11, FGFR4, PLOD1, FLNB, RPL7, RPN2, LRCH3, PHKA2, MRPL30, KCTD17, RPLP2, RPL36A, ARHGAP22, IVNS1ABP, NOP2, PHKB, DYNC1LI1, ZNF638, RPS19, TUBB3, DPYSL3, KCTD5, TGM2, PFKFB3, MVP, DYNC1LI2, PRPF31, MAP7D1, DDX24, PRSS3, DHX30, DARS1, MRPL27, CORO1C, TRIP11, AKAP8L, DDX3Y, FMNL3, PSMD11, KIF5B, MYO18A, PRKAR1A, RPLP1, LMNA, SLC25A6, COPA, H1-4, MRPS7, SERBP1, HNRNPK, RPS28, STOML2, SRPK2, DHX9, MRPS5, ARHGEF17, PRPF6, RPS6, CAPRIN1, SPTAN1, RPL28, AP2A1, RPL5, BMS1, RPS11, RPSA, ATP1A1, DSG1, RANBP2, SLC25A12, KRT2, KRT5, PPP2R1A, ZC3H15, FOXK2, PRPF8, PSMB5, THBS1, XRCC6, RPS2, RAI14, SPATS2L, HNRNPU, LTV1, USP10, AFG2A, THRAP3, CHTOP, PLEC, EIF2S2, EIF2B5, SH3KBP1, COL3A1, YWHAQ, PSMD1, MYO1B, TIMP3, DSP, PPFIBP1, RPS8, DLG1, RPL36, CHCHD2, DLG5, SVIL, TCP1, LRPPRC, MRPL14, DYNC1I2, MRPL13, EIF3A, UPF3B, WDR77, MRPS31, PTBP1, ATP5F1B, MRPS30, HSPB1, MRPL43, TMOD3, H1-0, CHLSN, TUBA1A, PSMC6, HSPA5, HDLBP, YWHAE, TRIM56, MRPL3, TBL2, KRT16, SRRM2, LRCH1, FGF2, RPS16, TRMT1L, EBF2, AIMP1, PDZD11, RPL10A, EMD, SRSF9, PPM1B, AURKAIP1, GAPDH, RCC2, SNRPD3, UBAP2L, HSPD1, DPYSL2, FAU, EIF4G1, EDC3, FAM120A, OSBPL3, ZRANB2, PSMC5, SLC25A13, ERC1, H1-10, EIF4B, TGFB2, REL, BAG2, LSM7, RPL13, HNRNPA2B1, COXFA4, EIF5B, LAMB1, G3BP1, RPS27A, FHL2, TPM1, CLASP2, YTHDF2, GOLGB1, TXN, MRPS34, ZC3HAV1, PRPF40A, ACTR3, CAD, ANXA2, GREM1, PSMA7, ATAD3A, PSMB7, TRA2B, IQGAP1, TAB1, RNH1, EIF3I, SRSF12, RPS3A, DDX23, HNRNPR, MRPS2, PSMC4, MRPL18, MAP1S, SF3B1, CDC42BPB, LASP1, MAP1A, IARS1, U2AF2, GOLGA3, PSMB2, IL33, CANX, EIF3M, ROCK1, ADNP, BAG3, MRPL45, RANBP10, CTTN, PRKAR2A, SNRNP200, CORO2B, EEF1B2, H1-2, RBM17, MAP3K7, NAV3, CKAP5, ERH, MARK3, COL12A1, PTCD3, PPP1CB, MRPL49, STOM, RPL4, MRPS6, SERPINE1, ATP5F1A, KIF11, ARMC8, ANKRD17, RPL36AL, LTBP1, PRMT5, RUVBL2, EEF2, CNN2, SLC25A5, SRSF7, HNRNPF, TRIM28, CRIP2, TXNDC12, FMR1, SEC61A1, RPS27, MSN, CEP170, PSMB6, CCPG1, FXR1, DDX18, RPN1, MRPS23, SPTBN1, ACTA2, PCBP1, AIFM1, HSPA9, ARHGEF7, GDF15, DBN1, FOXK1, P4HB, MRPL22, CCT8, UGGT1, RPS25, MRPL23, S100A6, MTDH, ADD3, STK38L, CNN3, NMNAT1, GID8, LUZP1, FLNC, SNRNP70, CARS1, PPP1CA, ILF3, SCAF11, SLC12A2, SLC35E1, SFXN3, CSNK2B, UFL1, RPS18, PLEKHA5, C1QBP, NPM1, TSR1, PDE4D, RCN1, MRPS14, MRPL24, UGGT2, PSMA4, YBX1, PRPF19, RPS24, ZC3H13, SH3PXD2A, MRPL15, MYH9, INF2, SRP14, DRG1, IMMT, PRP4K, TRAFD1, ARCN1, RPL13A, TENT2, CALD1, MRPS33, TRIOBP, AEBP1, MRPL11, POP1, SRSF1, CALU, PHLDB1, RPL27A, RPL37A, SRPRB, HNRNPA0
